Gene lists read by software from the paper's tables and supplementary files (Rummagene). Names were converted to human gene symbols, whatever the organism studied; row order is not kept.

Genes (14): ACACA ACTB BCL2 CASP3 CASP9 CCNA2 CCND1 FABP3 FASN GAPDH PCNA PPARG SCD SREBF1
Column: LABT_35_2290526.nxml-Table_2-Genea

Paper: PMC12674353
